Paper: PMC12952562
Gene lists read by software from the paper's tables and supplementary files (Rummagene). Names were converted to human gene symbols, whatever the organism studied; row order is not kept.

Column: v1.xml-Table_2B-Gene_name
Genes (6): EDF1, LSP1, MRPL36, RPL35, SOD1, SPOP
